Gene lists read by software from the paper's tables and supplementary files (Rummagene). Names were converted to human gene symbols, whatever the organism studied; row order is not kept.

Genes (45): ACVRL1 CASP3 CCNA1 CHST13 CITED2 CSE1L CSF3R DNAJB6 ELAVL1 GAL3ST2 GMPR GTF2H2 IRF3 KCNK6 KLF6 KPNA5 LARS1 LDB1 MAVS MC2R MED12 NDFIP1 PDIA6 POLR2A PSMA3 PSMC4 PSMC5 PSMD1 PSMD2 RALB RELA SF3A1 SNRNP35 SNU13 SON SYMPK SYNJ1 TMEM140 TNK2 TRIM25 USP50 WNT9B XPO1 ZIC1 ZNF587
Column: ppat.1003416.s014.xlsx-Venn_diagram_overlaps-Gene_symbol
Caption: Venn diagram overlaps. Gene symbols identified with a (*) were validated in secondary screens, but discarded in the pEF1α specificity assay.(XLSX)  Click here for additional data file

Genes (6): CTNNB1 HPRT1 IFNB1 TNF WNT2B WNT9B
Column: ppat.1003416.s016.xlsx-Feuil1-Gene_symbol
Caption: Oligonucleotide sequences and UPL probe used for qRT-PCR. (XLSX)  Click here for additional data file

Genes (225): ACVRL1 AKIP1 ALDH1A3 ALDH5A1 ANKMY1 ANKRD45 ANO8 ARHGAP35 ATG4D ATP2B3 ATXN10 BBS1 BCL7B BPNT2 CABP1 CACNA2D2 CASP3 CBR4 CCNA1 CCNK CDCP1 CDK5RAP3 CDR2 CEP20 CFAP184 CHI3L2 CHN1 CHST13 CILK1 CITED2 CLEC12B CLPP CLUL1 COL21A1 COX17 CRYGD CSE1L CSF2RB CSF3R CSGALNACT2 CSTL1 CTDSPL2 CTRB1 CYYR1 DAZL DIS3 DNAJB6 DNAJC5G DPF2 DPP9 EDARADD EIF1 ELAVL1 ELMO2 ESD FCGR3B FGD2 FSD1L GAL3ST2 GARIN4 GATM GLIPR1L2 GMPR GPAT4 GPKOW GRM3 GTF2H2 HAAO HAL HAO2 HIRA HS6ST1 HSFY2 HTRA1 IRF3 KCNH8 KCNK6 KCTD18 KDM6A KLF6 KLRC1 KNDC1 KPNA5 KRR1 LARS1 LAT2 LCN10 LDB1 MAS1 MAU2 MAVS MBD1 MBD3 MC2R MED12 METTL18 MEX3B MLPH MMP16 MPPED1 MRM1 MTX1 MUC2 NDFIP1 NELL2 NEU3 NLRP12 NPRL3 NSL1 NT5C3A NT5DC1 NTF4 NTN3 NUP58 NUP93 OR1B1 OR5P3 ORMDL3 P2RY1 PAF1 PAFAH2 PAK1IP1 PCDHB2 PCDHGA5 PDCD1 PDIA6 PGBD4 PHACTR3 PHF19 PHF5A PIR PKD2L1 PLEKHH1 PLG POLR2A POLR2D POLR2F PRKAB2 PRRX2 PSMA3 PSMC1 PSMC4 PSMC5 PSMD1 PSMD2 PTH2R QRSL1 RAB5C RALB RAN REL RELA RHOH RIGI RNF135 RPA3 RPH3A RPS26 RPS29 RPSA S100B SALL3 SAMD15 SCN10A SEMA3F SETD4 SF3A1 SIRT7 SLC29A4 SLC35F5 SLC36A1 SLC38A12 SLC39A3 SLC9A9 SMARCE1 SMS SNRNP200 SNRNP35 SNU13 SON SRSF1 SSH3 STXBP3 SULT2B1 SYMPK SYNJ1 SYT1 TAS2R42 TFR2 TGS1 THEM5 THOP1 TMEM140 TMEM187 TMEM245 TMEM8B TNK2 TRIM25 TUBA1B UCP2 UGT2B11 UGT3A1 UIMC1 UNKL USP50 VOPP1 VRK1 VWA2 WNT2B WNT9B XPO1 ZAR1 ZBTB20 ZBTB33 ZDHHC11 ZDHHC17 ZFY ZIC1 ZMYM4 ZNF157 ZNF550 ZNF587 ZNF667 ZSCAN4 ZSWIM1
Column: ppat.1003416.s013.xlsx-237_hits_secondary_screens-Unnamed_3
Caption: with two independent shRNAs for 59 gene prioritized gene hits (Figure 1F and see **Table S1**)  Summary of gene silencing screening data. (XLSX)  Click here for additional data file

Genes (111): ANO8 ARHGAP35 ATP2B3 BBS1 CACNA2D2 CCNA1 CCNK CDK5RAP3 CFAP184 CHI3L2 CHN1 CITED2 COX17 CTDSPL2 CTRB1 DNAJB6 FCGR3B FSD1L GARIN4 GLIPR1L2 HAL HAO2 HS6ST1 HSFY2 IRF3 KCNK6 KLRC1 LAT2 LCN10 LDB1 MAVS MBD3 MC2R MED12 METTL18 MPPED1 NEU3 NLRP12 NSL1 NT5C3A NT5DC1 NTF4 NUP58 NUP93 OR1B1 ORMDL3 P2RY1 PAF1 PCDHB2 PDCD1 PGBD4 PHACTR3 PHF5A PKD2L1 PLEKHH1 POLR2A POLR2D PRRX2 PSMC1 PSMC4 PSMC5 PSMD2 QRSL1 RAB5C RAN REL RELA RHOH RIGI RNF135 RPA3 RPS26 RPS29 RPSA SALL3 SAMD15 SEMA3F SETD4 SF3A1 SLC29A4 SLC35F5 SLC38A12 SMARCE1 SMS SNRNP200 SNRNP35 SNU13 SRSF1 SSH3 TFR2 TGS1 THEM5 THOP1 TMEM140 TMEM187 TMEM8B TNK2 TUBA1B UCP2 UGT3A1 UIMC1 USP50 VRK1 VWA2 WNT2B WNT9B XPO1 ZDHHC17 ZFY ZIC1 ZNF157
Column: ppat.1003416.s013.xlsx-114_hits_valid_qRT-PCR_IFNB1-Unnamed_3
Caption: with two independent shRNAs for 59 gene prioritized gene hits (Figure 1F and see **Table S1**)  Summary of gene silencing screening data. (XLSX)  Click here for additional data file

Genes (58): ARHGAP35 ATP2B3 CACNA2D2 CFAP184 CHN1 CITED2 COX17 CTDSPL2 DNAJB6 GLIPR1L2 HS6ST1 IRF3 KCNK6 LDB1 MAVS MBD3 MED12 MPPED1 NT5C3A NT5DC1 NTF4 NUP58 NUP93 ORMDL3 PAF1 PHF5A PLEKHH1 POLR2A POLR2D PRRX2 PSMC4 PSMC5 PSMD2 RAB5C RAN RELA RIGI RPS26 RPS29 RPSA SAMD15 SEMA3F SF3A1 SLC29A4 SLC35F5 SMARCE1 SMS SNRNP200 SNRNP35 SNU13 SSH3 TMEM140 TMEM187 TUBA1B UCP2 VRK1 WNT2B ZNF157
Column: ppat.1003416.s013.xlsx-59_hits_valid_target_knockdown-Unnamed_3
Caption: with two independent shRNAs for 59 gene prioritized gene hits (Figure 1F and see **Table S1**)  Summary of gene silencing screening data. (XLSX)  Click here for additional data file

Paper: PMC3681753
